Paper: PMC12561018
Source: Rummagene, which extracts columns of genes from supplementary tables. Genes are given as human symbols even where the study used another organism, and not in the table's order.

Column: biology-14-01417.nxml-Table_1-Gene_Name
Genes (14): C8A ELAVL1 HGS NUP107 NUP214 PRKAA1 PWP1 RAC1 SORD TFRC THOC2 TRIP12 UBA5 YKT6

Column: biology-14-01417.nxml-Table_2-LI-LC_Group
Genes (27): AGL ALDH18A1 ALDH3B1 ATP5F1D C8A CHD1L CRNKL1 CSTF3 CUL4A ELAVL1 EXOC2 GCK HGS KPNB1 NSF NUP188 PLAA RAB11B RAD23B ROCK2 SORD TFRC THOC2 TOP2B UBA52 XPO1 YKT6

Column: biology-14-01417.nxml-Table_2-Unnamed_7
Genes (24): CSTF3 CTNNBL1 CUL1 DHX38 GLDC HSPBP1 NOB1 NSF NUP107 NUP214 NUP98 PIK3R1 POLR2H PRKAA1 PWP1 RAC1 SEC24A STAG1 SUN1 TRIP12 TSFM UBA5 WDR12 XPO1

Column: biology-14-01417.nxml-Table_3-LI-LC_Group_Special_Protein
Genes (11): C8A CSTF3 ELAVL1 EXOC2 HGS NSF RAB11B ROCK2 TFRC XPO1 YKT6

Column: biology-14-01417.nxml-Table_3-Unnamed_7
Genes (9): CSTF3 NSF NUP107 NUP98 PIK3R1 POLR2H PRKAA1 RAC1 XPO1
